Gene lists read by software from the paper's tables and supplementary files (Rummagene). Names were converted to human gene symbols, whatever the organism studied; row order is not kept.

Genes (5): CLCN3, GAPDH, SLC4A4, TJP1, VDAC3
Column: pone.0069009.pdf-0-Unnamed_0

Paper: PMC3720876
